Paper: PMC12866607
Gene lists read by software from the paper's tables and supplementary files (Rummagene). Names were converted to human gene symbols, whatever the organism studied; row order is not kept.

Column: 12014_2025_9570_MOESM3_ESM.xlsx-multiCox-id
Genes (26): H4C14, H2BC5, UGT2B7, H2AX, H2BC12, SLC22A8, PAICS, HSPD1, CAT, CMA1, LDHA, GAPDH, CDC25A, CTSG, F2, CYP2A6, FEN1, H2AC8, NME4, CPS1, H2BC17, ALDOA, ASPH, PCNA, ENPP3, H2BC4

Column: 12014_2025_9570_MOESM4_ESM.xlsx-Sheet_1-id
Genes (1665): CLEC2A, SLC35D3, XG, HJURP, ACTL8, TRIM58, GDPD2, LHX5, DEFA5, TSPAN19, STC2, KRT31, VGLL2, GNAT1, GNRH2, OR6T1, PCDH20, KCNF1, NTS, LRRTM2, GRIA2, NOTUM, LYPD8, SPMIP11, TRIML2, TTN, CFAP58, ASCL1, GCLC, KIF23, OTOG, NEK2, OR14A16, P2RY4, LRRC18, MYRFL, NWD2, TTLL9, LRTM2, CRIPTO, HHIP, ANKRD66, C16orf96, AADACL2, CHRNB3, TKTL1, CALHM4, GAGE2A, MYOC, CRB2, PRDM9, OTX2, SYT14, SUSD2, MAGEA3, PNLIP, NEK10, PNMA6E, SCGB3A2, RAET1E, FMR1NB, DCT, GGTLC1, FAM9B, KRT81, NCAM1, CNTN6, NUDT11, DNAH9, CHRNB2, LHX1, NLRP7, CFAP73, CFAP61, GPRC6A, SFTPA1, SCN3A, CBLN2, CGA, SERPINI2, PYY, HTR3B, C1QTNF7, NR0B1, KLK12, SERPINA11, RIMS2, SLC5A7, RASGRF1, MUC12, GABRQ, MAGEA4, OXGR1, SLCO1B1, RNF17, RAD54L, SEC14L6, PTPN13, ZMAT4, CRISP3, HOXA9, CIMIP6, TPPP3, SCGB3A1, KRT9, NKX2-4, TMEM213, LMX1A, OTOP1, GREB1L, CGB3, AFP, APOF, TNNI3, SERPINB5, UBE2QL1, SLFN14, SCTR, MAB21L2, VCX3B, IAPP, INA, KLK8, C6orf118, NLRP11, MAP3K19, SERPINA6, MROH9, CRABP1, SOX15, ADGRF4, CDK5R2, PCDH10, TEKT2, SULT1C3, SPMIP9, CATSPERD, C1orf87, CCL26, RUMY4, PNMA5, MAEL, VWA3B, SOX1, OR1F1, TMEM179, SPATA22, ATP6V0A4, TMEM145, NLRP10, CRYBA2, C6orf58, CRH, CACNG2, C10orf105, MARCHF11, CRYGD, SOX10, CRCT1, LYPD2, CCDC196, RLBP1, HNF4A, QPCT, RAB3B, FOXI2, USH1C, HLF, UBE2C, APOM, CSN1S1, CEACAM8, LINGO2, IGSF23, MYH1, ETNPPL, NWD1, TEX19, RASGEF1C, GIP, AGMO, CDC20, SKA1, RAB44, SNTN, GJA10, GPR22, LGALS7B, ALKAL2, NXPH4, CDCA5, DRP2, OLAH, STMN2, GABRA1, COXFA4L3, KCNH6, NBPF6, KIAA2012, CYP2A13, TM4SF20, SBK2, IGF2, CHRNA9, FFAR2, LRRC36, B4GALNT1, CHEK1, GNAT3, DNAAF1, NEUROD4, POU4F3, NEIL3, EMX2, CTNND2, MYH2, HEPACAM2, VNN1, GPR12, HAO1, PCSK2, SH2D7, MEIOSIN, DNAH10, GNG4, SCML2, EFCAB12, TCHH, PSG9, HSD3B2, NIPAL4, GAGE1, ODAD4, EN1, DTHD1, LRRC71, UGT1A10, NPY5R, CFAP107, DNAH12, MUC6, LHX8, MAGEA10, CBLIF, TTK, REDIC1, ROBO2, CCDC81, CCDC33, A1CF, AKR1C2, AKR1C4, GJA3, AKAP14, NCAPG, SPANXB1, CALCA, SFTPD, OR2AG1, CTAG2, C12orf56, IER5L, SOST, POU3F3, FGB, SCN4B, DSG1, SERPIND1, TNXB, EPS8L3, ZNF556, GABRA2, NEURL1, FURIN, PLEKHH1, SPAG8, BPIFB4, MTFR2, HPDL, S100A9, HRG, PCDH11Y, TEKT3, CAPN13, PMP2, TEX101, RHAG, GABRR1, C11orf16, PRAC2, CST5, SCG2, IL36A, MYL2, SLC5A5, PPP2R2C, IL1A, CRB1, CFAP276, ANGPTL7, HCN1, OBP2B, MYH7, ATP1A2, PCDH15, HHATL, PSG3, AMER3, CENPA, CEP55, MAGEA9, CDC25A, CYP4Z1, HTR1B, ADGB, TNNT3, STAR, RGS20, TMEM232, MYO18B, SPRR2B, POPDC3, NAA11, NKAIN2, PAGE2, NEUROD1, CNR2, AZU1, CDX2, DSCC1, CCL14, MARCHF4, CPLX2, TK1, HEPHL1, ADGRB1, MCHR2, DCDC2C, SALL3, ACKR1, CCNP, CDCA8, LRP4, MAS1L, IRX4, HAP1, COX8C, TAS2R50, IFNK, DEFA6, SP6, MOGAT3, CYP24A1, VTN, RHOV, C1QTNF8, PROKR1, ADGRG3, SLC17A7, OR4A16, MAGEB1, GABRA3, KCNH5, BIRC5, NPW, CNGA4, OIP5, HOXA13, LCNL1, OR56A3, H3Y1, ERICH3, WFDC12, ATCAY, LRRC74B, SRXN1, ABCG8, CPS1, ITIH1, KCNJ18, GH2, OR8D1, KNG1, COL2A1, UGT2B11, DNAI3, MAPK4, C22orf15, CYP1A2, BTBD18, DPPA3, HIGD1C, GAB4, RBM46, NR1H4, OR7A5, GUCY2C, SEZ6L, ZBTB16, GAS2L2, SFTPA2, ANGPTL4, ODAD1, TINAG, CLCA4, MMP27, SULT2B1, SPATA18, ATP13A4, ALX1, REG3G, GINS4, GPR26, CDH12, DRD2, LOC102723475, GUCA2B, ZFP42, CFAP77, ADAMTS19, TLE7, ISX, CPN1, PRDM16, S100A8, RHOF, TRIM40, FOXG1, LRRIQ1, KLK6, HPD, OBP2A, SPANXD, AMELX, SPANXC, LYPD6B, TLX3, TSPYL6, DGKK, CLIC5, INHBE, CDHR2, CKS1B, TESC, UNC5D, SOHLH1, NEUROG2, TM4SF4, TRIP13, TNS4, FZD10, CKS2, TAAR1, OR51B4, H2BC10, DPF1, STXBP5L, CDH18, LMNTD1, GLP1R, EPPIN, COL6A6, HNF1A, SYT13, SLC7A14, SLC30A10, SNAP25, SERPINA4, PAGE5, TRIM49, ZBBX, CALML3, BCL2L10, GALNT17, CA10, CHRM2, CFAP157, PRB1, CYP2B6, DPEP3, WFDC5, MAB21L1, CHRM1, OR52N4, CYP17A1, H4C3, LAMA1, MYPN, ZMYND10, DKK4, LRFN2, KCNC2, SLC26A9, CPB1, NTSR2, TEX15, TAS1R1, S100A7A, NPY1R, SLITRK1, CACNG1, TEKT4, GPIHBP1, KRT77, OR8A1, PSG6, HDGFL1, RS1, MAD2L1, LEP, ARTN, GALR3, SPOCK1, OR2B6, ECRG4, CA4, CFAP90, TPX2, CAGE1, PANX3, PRR11, RFX4, HOATZ, PRSS3, H4C13, PNMA6F, FAM107A, TMEM252, CALN1, NDC80, IL36RN, PRSS12, CDH17, GLP2R, BARHL2, RPTN, DNER, NSG2, HOXA1, UGT3A1, ALLC, NKX2-5, TTC16, GABRA4, CLEC4F, CSAG1, HMGA1, NEK5, FOXE1, ACTL6B, SBK3, SKOR2, BMP7, CHST9, CACNA2D2, HPSE2, PAH, SLC5A8, OLIG3, NEUROG3, CKAP2L, KCNK10, TFPI2, CLEC20A, SMLR1, CREB3L3, ABCC2, CLDN14, BEX1, C11orf97, KLK15, SPINK4, CABCOCO1, SERPINA10, WNT7A, VIT, ALPI, KCNV1, OR56B1, KIF18B, RHOXF2B, SLC9A4, PEX5L, SV2A, ASGR2, TAS2R30, CDHR4, DPYS, BEST3, FSHB, S100A12, TUBA3E, STOML3, DDC, MELTF, KHDC1L, CT45A10, PDE10A, LGALS14, ESYT3, MT1H, CYP4A11, FLNC, SSX3, ERVV-1, FOXL3, VGF, SLC25A21, CTXND2, DSG4, GJB3, PNCK, DYDC1, CHRDL1, GRM4, MKRN3, HSD17B6, MYBL2, CFAP210, EIF4EBP1, DLGAP5, BMX, CLXN, PAX8, TMEM100, STRIT1, ZPBP2, H4C6, LGI3, NR5A1, SLC5A12, CYP4B1, RAET1G, ELANE, SEPTIN14, RRM2, BCAN, LRRC38, KRT37, GGH, TEX13B, PCLAF, SOSTDC1, CDA, FSD1, EXO1, OR51E1, SAXO2, CHRNA2, SPRR2G, TRIM48, WIF1, ADM, OR52H1, CTSG, TCF21, SFTPC, TLCD3B, PSCA, DHRS2, NIBAN3, GCG, RSPH1, LRRC31, CCNB2, TTC29, PSG5, ITIH5, CYP11A1, CFHR4, SOX3, VWA3A, SPINK13, OTOP3, DCDC1, PRR9, SERPINB7, LY6K, HOXB1, CDH22, CIMIP2B, SHISA6, SPDYC, FOXL2, TRIM29, TAS2R13, SCGN, MAGEA2, ISM2, RSPH4A, RAD51AP1, MS4A1, GFY, SLC7A9, UCN3, UGT1A1, COX6B2, INSL4, ASIC2, ZNF474, PTH2R, F13B, TUBA3C, COL6A5, PIWIL3, GNRHR, BUB1, COX7B2, CA5A, ERVMER34-1, MGAT5B, NKAIN4, CALCB, RYR2, SLC5A9, NTRK3, ZSCAN4, FGF10, CDC45, KCNJ13, KCNJ6, SLC6A2, PLOD2, OGDHL, APOB, DEPDC1B, ABCA8, EEF1AKMT4, OR4E1, CRHR2, SLC38A11, KIR2DL1, SLC22A11, AURKB, F7, TMEM212, ADGRD2, GPR78, AK5, TBX22, PZP, MAGEC2, S100G, TUBAL3, ERVW-1, MAGED4B, SPATA31F3, SYT15, AQP10, AKR1C3, C6, CIROP, HOXD13, GP2, TAF11L11, TUNAR, BRINP2, IGFL3, RSPH10B2, C1orf141, PSKH2, TH, ARHGAP11A, TROAP, PI15, MT1A, HOXD12, BPIFB1, S100P, PAX2, VCX3A, CCDC180, PITX1, CBLN1, NNAT, GAD2, TMSB4Y, IL33, MDGA2, GDA, NPBWR1, PATE2, HTR3E, GPC2, ANKRD62, DKK1, FSTL5, DNAI2, CT47B1, TCHHL1, ZIC3, FAM216B, NKX2-3, NKX6-2, SERTM1, SPAG6, HBQ1, NTSR1, CCDC170, DUOX1, TDRD10, AVPR1A, BLK, RFPL4B, LOXL2, IGF2BP3, HES6, PPP1R42, MMP12, SLC2A2, CCDC175, SCGB2A2, CPE, RET, HTR4, CIDEC, LRRK2, TRIM31, PCDH8, HOXA11, RELN, TRIM15, CFAP97D2, CRYBG2, TUBB2B, SPC25, C1QL1, BPIFB6, SLC6A5, HMX2, SPATA31D1, AKAIN1, CYP1A1, FGF3, EVX2, SCGB1A1, CYP4A22, OR51B2, SLC7A5, PSG8, SYT10, PNPLA1, GABRP, FTHL17, NDST4, GABRG2, OTOS, SPAG11B, TAC1, TMEM132C, MLLT11, PIRT, SPMIP5, RGS22, DEFB4A, NEFL, DNAH7, CLDN18, UPK1B, H2BC3, CCDC17, GAST, VSTM2B, MEP1B, HAL, PTCHD4, ARMC3, UCK2, DAZL, ST18, POU4F1, MFAP4, UNC80, PF4V1, FXYD4, TFF3, MUC2, CNBD1, FEZF2, SYT5, IGFL4, CDKN3, KRT24, CACNG7, CXCL8, SCN5A, TICRR, SCUBE2, PLA2G4F, CIMIP1, SLC17A6, MAGEA9B, HHLA1, SLC2A1, FOSL1, SLC9C1, ADAMTS8, KRT6A, SVOP, BTNL3, ASPA, INHA, FPGT-TNNI3K, CFAP47, CDH2, LCN15, DLC1, MYH4, MMP26, PTPRQ, RSPH6A, C1orf116, DNAH6, SCN7A, DACH2, LIN28A, ANXA13, GDF10, CARD14, FST, PKMYT1, ERVV-2, GKN2, SSTR4, CARD18, NOS1, KRT40, CCL16, KRT78, OR2W3, LY6G6C, CFAP100, SERTM2, RAX, CDK1, RIMBP2, ALOX15, ZG16, CFAP299, ELOVL4, HOXB8, PDIA2, FAM81B, ANKUB1, FADS6, LYPD6, BMAL2, MAGEA6, TRIM50, MEIOC, CIT, KIAA0319, SERPINB10, KIFC1, TGIF2LX, MAGEA11, NBPF4, CYP2A7, KRT17, VAX1, GDNF, NME9, SACK1F, LRP1B, SACK1A, CEACAM18, MEIOB, LIPF, C1orf94, LANCL3, MYOD1, GABRB1, TAF11L12, PFN2, LAMC2, APCS, EDN3, GCK, PNLIPRP1, KRTAP29-1, SLC16A1, APCDD1L, NLRP4, ENTREP1, MORN5, LGALS13, WFDC6, ANKRD30B, EZHIP, RETNLB, BDKRB1, ZIC5, LYPD3, FBXO40, HROB, CHAD, CER1, MYL1, GPX2, SPAG11A, SLC46A2, DLL3, STMND1, PRSS48, TENT5D, ZNF280A, CDHR3, GPR50, PRB4, SLCO1A2, ABRA, SRRM4, AGT, NEU4, OLIG1, ANO3, MAGEC1, DSCAM, APOA1, GAL, LYZL2, CDH20, DCAF8L2, UGT2B4, RHCG, TERT, CDT1, MAGEA2B, GFRA4, SLC6A19, CLGN, LBP, KIF2C, RTP1, C1QL4, MS4A2, BTBD16, DLEC1, FREM3, GPR15LG, PIMREG, PRB3, TRPM5, KCNG1, CTXND1, PERCC1, H1-5, RXFP2, P2RX2, TNFRSF13B, ARHGAP36, ZNF722, CXCL14, CT45A1, TRDN, RPE65, SACK1D, FOXL2NB, CIBAR2, SSX1, ADH1B, G6PC1, C8G, CFAP70, CRP, LUZP4, PSG4, DNAAF6, AGBL1, TM4SF5, FOXI1, CCNA2, PYDC1, AKR1B15, TXNRD1, C20orf141, CRYM, NRXN1, ARMH2, CFHR2, CTSV, CMA1, SGO1, DYNLRB2, MCM10, HTR1D, EPCIP, PGC, MUSK, BHMT, CFAP57, INMT, NPY, KRT33A, IGSF9B, AUNIP, SLC8A2, IL11, LVRN, ALB, CHGB, CCDC177, CIP2A, COLEC10, TEKT1, CDCA2, MAPK10, TMSB15A, PBOV1, AMY2B, ARL14, GALR1, MROH2B, PAX9, PAX6, SPMIP6, TMEM178B, KCP, TAT, TEX26, TUBA4B, OMG, GBX2, BSND, CENPW, GUCA2A, CYP4F2, ASCL3, CGB5, PRSS33, SNX31, IGF2BP1, ZNF695, CDH9, CYP4F8, SKA3, KRT38, SMR3B, ABCA10, CAPSL, DEFB1, TSBP1, PTF1A, CAMKV, IL1R2, SP9, SLC15A1, PHOX2A, CFAP141, UBE2T, AMDHD1, FAM133A, TAC4, GBX1, DES, CFAP65, GPR37L1, UCHL1, DLX2, TAFA3, H4C1, SST, RSPO1, HYDIN, HTR2C, TMIGD1, MAGEA12, TAS2R3, TMEM132D, A4GNT, SLC38A8, KRT76, HILPDA, H1-4, CACNG8, CD300LG, SH2D5, ERVFRD-1, STYXL2, UGT2B28, MAMDC2, YBX2, ASTN1, SCN1A, PCK1, VSX2, FGG, DMRTB1, LRRC46, RUMY2, AGER, VWA5B2, UMOD, NFILZ, AQP2, GSG1L2, DMRT1, GRIN2A, DNAI1, B4GALNT2, AMBN, BTBD17, DMRTC2, DDIAS, CYP2A6, FOXH1, DRC5, HOXD10, OR51E2, ABI3BP, KREMEN2, MORC1, ELAVL4, FEV, RUNDC3A, CTCFL, ASXL3, STC1, DEFB4B, PDZRN4, MELK, NPC1L1, ELOVL3, H4C4, NOL4, HRH3, GRAMD1B, MYT1, FAM9A, UGT1A6, ENO4, PROC, CEACAM16, CYP4F3, OLIG2, FRG2, PSG7, DEPDC1, REG4, ANKRD36C, SEZ6, FDCSP, RSPO3, SMIM38, EFNA2, H1-3, ITGA8, FOXR2, VAT1L, ZNF679, AKR1C8, CRTAC1, ACRV1, SACK1C, GTSF1, NKX2-2, CT83, ZNF385B, KLK1, CACNA1A, OVCH2, EGLN3, RPL10L, HAND1, CDH16, OLFM3, KRT16, GALP, PHYHIPL, AGXT, TESMIN, SLC22A9, PKHD1L1, KIF4A, WDR93, C8orf74, ACTN3, PRSS56, GRIA1, WDR72, PITX3, C10orf67, MAGEB2, SIM2, FRMPD4, UNC79, MSTN, CLCA1, MAT1A, FGL1, PRR20G, ADH4, CRISP1, MKI67, DGKB, XKR7, MAST1, DCAF8L1, UPK3B, ST8SIA3, FAM237B, TTLL10, TCEAL5, CXCL5, CCL7, OVCH1, SLIT3, FGF21, NKAIN1, OR56B2, EFHB, FBN2, TRPA1, RAD51, CLVS2, ESPL1, SLC38A3, TCERG1L, HMX1, DLX1, SLC1A6, NMRK2, C7orf57, CYP2F1, SELENOV, BUB1B, H1-1, FLG2, RANBP3L, PRODH2, TAF7L, TRIM72, LCN1, COL20A1, PASD1, GAP43, AURKA, KLK3, DPYSL5, MRLN, KIF1A, CAPN3, CD1E, SLC7A3, FHL1, MUCL1, AGXT2, PGA5, ORC1, TPH1, GAS2, APOBEC4, NRSN1, FGF12, RNASE10, SPATS1, MPC1L, CREG2, KCNK9, GLYATL2, COL4A3, PRDM13, AKR1B10, SHOX2, TMEM171, TFAP2B, S100A7, CLCN1, KRT13, ITLN1, ANLN, CFAP91, SLC22A2, SPRR2A, XAGE5, CHIA, CSAG3, LMO1, SAPCD2, CHGA, UCN2, GPR171, FLACC1, ADAM20, LCN6, WDR49, ASB4, HOXD11, CA6, KRT4, LHX2, PHF21B, C7, TMEM151B, SLC51B, KYNU, TF, FABP7, H2AC21, CCNB1, ESX1, H3C7, PBK, RHOXF2, PHGR1, GLYATL3, EBF3, ANKRD18B, TBX10, FCRL1, ZACN, F2, CA3, INS, PDX1, SLC5A1, NFIX, AHSG, SLAMF9, UGT2A1, SLC39A5, DRC1, CENPVL3, SPP1, H3C3, MAGEB16, SPIC, CALB1, PRLHR, PTPRN, DNAI7, HSD17B13, SCG3, PAGE1, PAEP, OR1N2, BPIFA2, GLRA2, SYT4, ACOT12, LRRN3, ECT2L, EMILIN3, MYOCD, CERS3, ENKUR, MAGEB6, RGPD5, TDRD12, GAL3ST3, SNTG2, MMP20, CLEC2L, TAGLN3, ZIC4, KIF5C, PPIL6, MAGEB17, FCRL3, UBE2S, RIPPLY2, GLDC, GRP, SLC6A15, CFAP43, TAS2R46, CD207, SPATA4, DPPA2, TNMD, UNC45B, MAGED4, CIMAP1A, GKN1, RUMY3, OGN, MYEOV, VEGFD, GJD2, ERVH48-1, APOA2, KCTD8, TOGARAM2, HMX3, DRC7, LCN10, TBXT, ERBB4, NEFM, CT55, F11, ROPN1L, DCDC2B, SPRR2E, ZSCAN5B, MACROD2, CFAP46, GFRA1, OTC, HEMGN, GDF6, NLRP5, RPL39L, ADAMTS20, GCKR, PSG11, CCDC60, PSG2, GALNT8, EPB42, ADRA1A, CDH7, MAGEA1, PRG4, TMC2, SPHKAP, EDDM3A, LEFTY1, CAV3, KIAA0408, CD40LG, CLMB, AKR7A3, SBSN, LGI1, CFHR1, CDCA3, C11orf86, NEFH, CDC6, KRT83, OLFM4, LRRTM3, A2ML1, AKAP12, OR51B5, EVX1, GCGR, NUF2, SYCE1, TTLL8, EPHA5, PSG1, CD177, PCSK1, NECAB2, PPARGC1A, SLC35F1, C8A, FAM9C, BTNL9, CSAG2, CEACAM7, SLC12A3, RNF186, HAPLN1, ZBTB20, PAQR9, NCAPH, CALY, FABP1, CFAP161, DCAF12L1, ADGRG4, MEI4, APOC3, VSTM2A, SPX, KCNA2, CLCA2, RBP3, KCNB2, ETDC, ASB11, BPIFB2, FGA, RNF103-CHMP3, IGFBP1, CNTNAP4, DDX53, IL5RA, SLC22A8, SEC14L3, WDR38, SLC6A4, PTPRT, PACRG, MUC13, HMMR, SULT2A1, TNNT1, TMCO5A, ELAVL3, RCOR2, POU2AF2, C10orf90, MS4A6E, KIF6, GPR52, TRPV6, VIL1, CARTPT, PI3, PIGR, SCGB1D2, VCX, FAM163A, HES7, FSCN3, ANKRD33, INSM1, PRAC1, ZNF488, SIM1, SCN2A, RFX6, PPP1R3A, SAGE1, ZP2, PAX3, GUCY2F, PRH2, SPEF1, CFAP221, OR5AN1, CFAP52, DCAF4L2, CYP11B1, ZIC1, CLEC3A, HMCN2, GINS2, POU5F2, LPA, PKIB, FOXM1, DAPL1, SLC13A2, SLC13A5, ANGPTL5, PRL, RXRG, KCNH7, PRAME, LIN28B, IL20RB, CDC25C, PPP4R3C, H4C2, BMPER, PLK1, SLC38A4, SPINK5, CPA5, PARPBP, SPATA21, SLC6A17, STMN4, KLK13, CNTNAP2, CASP14, ATP2B2, ONECUT3, DPPA5, ADAD2
